Gene lists read by software from the paper's tables and supplementary files (Rummagene). Names were converted to human gene symbols, whatever the organism studied; row order is not kept.

Genes (17): BAZ2B CHD5 DNAH9 GATA5 GDF6 JAG1 KMT2D MED13 NKX2-5 NOTCH1 NOTCH4 PRDM6 PTPN11 ROBO1 SALL4 SMAD6 WDR62
Column: v1.xml-TABLE_2-Gene

Paper: PMC13598391
